Paper: PMC7398663
Gene lists read by software from the paper's tables and supplementary files (Rummagene). Names were converted to human gene symbols, whatever the organism studied; row order is not kept.

Column: elife-55415-fig3-data1.xlsx-Sheet1-Unnamed_8
Caption: SIRT2 modulates transcriptional landscape of Mtb-infected macrophages.Source data for Figure 3A and B–E
Genes (5): IL22 CD74 CCL7 CD14 CXCL1

Column: elife-55415-fig3-data1.xlsx-Sheet1-Unnamed_15
Caption: SIRT2 modulates transcriptional landscape of Mtb-infected macrophages.Source data for Figure 3A and B–E
Genes (6): ZBP1 STAT1 IL6 GNG7 CREB5 ITGA3

Column: elife-55415.nxml--Primer
Genes (11): CXCL1 IL6 CREB5 IL22 ZBP1 CD74 CD14 STAT1 SIRT2 CCL7 ITGA3
